Paper: PMC3905890
Gene lists read by software from the paper's tables and supplementary files (Rummagene). Names were converted to human gene symbols, whatever the organism studied; row order is not kept.

Column: supp_gkt1054_nar-02547-met-g-2013-File010.xls-Sheet1-genename
Caption: Supplementary Data
Genes (950): ABCB10, ABCC3, ABCC8, ABLIM1, ABLIM3, ABRACL, ACBD3, ACVR2B, ADAMTSL3, ADCK1, ADCY2, ADGRL1, ADM, AFAP1L1, AHCYL1, AIP, AK2, AKAP11, AKAP6, AKT2, ALDOA, ALDOC, AMPD2, ANG, ANGPT2, ANKFN1, ANKRD13D, ANKRD29, ANO8, ANXA1, ANXA2, AP1G2, AP1S1, AP3S1, APBB3, ARAP3, ARF6, ARFIP2, ARHGAP11A, ARHGEF17, ARHGEF4, ARHGEF7, ARID1B, ARIH1, ARL1, ARL13B, ARL2BP, ARL4A, ARMH4, ARPC5, ASB13, ATM, ATOH8, ATP1B3, ATP9A, ATRNL1, AUNIP, BACE2, BAG4, BAP1, BCAT1, BCL10, BCR, BDKRB2, BEND3, BICC1, BIRC5, BLOC1S4, BRD10, BRICD5, BTG3, BTN2A1, BTRC, BUB1B, C10orf95, C19orf47, C1RL, C1orf226, C21orf58, C2CD4A, C4orf46, C5orf22, C8orf48, C9orf40, CA13, CACHD1, CACNA1E, CACNA2D3, CADM2, CALM3, CALN1, CALR, CALU, CAPZA2, CARD16, CARMIL3, CARNMT1, CASKIN1, CASP2, CATSPER2, CAV1, CBR4, CBX3, CCDC102B, CCDC126, CCDC34, CCDC80, CCNB1, CCNB2, CCNG1, CCNY, CCSER2, CCT6A, CD248, CD276, CD4, CD93, CDC20, CDC27, CDC6, CDCA5, CDCA7, CDCA7L, CDCA8, CDH7, CDK2, CEBPE, CEBPG, CEMIP2, CENPA, CENPE, CENPF, CENPM, CENPN, CENPO, CEP55, CEP68, CEP76, CFAP298, CFAP410, CHEK1, CHI3L1, CHMP4B, CHPF2, CHRNB2, CHST4, CHTF8, CHTOP, CIRBP, CISD2, CKAP2, CKAP4, CKS2, CLCN4, CLCN6, CLDN6, CLDN8, CLEC12A, CLIC1, CLIC2, CLIC5, CLN8, CLPP, CLSPN, CLTCL1, CMIP, CNFN, CNNM1, CNPY4, CNTN3, COL1A1, COL1A2, COL3A1, COL4A1, COL4A2, COL5A1, COL6A1, COL6A2, COPB2, CPD, CPT1B, CREBRF, CRIP3, CRIPT, CRY2, CSAD, CSAG1, CSDC2, CSMD1, CSMD3, CSNK1A1L, CSNK1G2, CSRNP3, CTBP2, CTDSP1, CTSC, CTSZ, CUTC, CXCL8, CYB561D1, CYP24A1, CYP2E1, CYP2W1, CYP46A1, DAAM2, DAGLA, DCAF11, DCK, DDX19A, DDX51, DENND10, DEPDC1, DERL2, DESI2, DGKH, DHFR, DHTKD1, DIAPH1, DIP2A, DISP3, DLGAP5, DMC1, DNAJB11, DNAJC10, DNAJC12, DNAJC2, DNAL1, DNHD1, DNM3, DNMT3A, DOK6, DPH3, DPY19L1, DPYD, DR1, DRAXIN, DRC4, DSTYK, DTL, DTNB, DTX4, DTYMK, DUSP6, DUT, DYM, DYRK3, E2F1, E2F6, E2F7, E2F8, ECT2, EDARADD, EFEMP2, EFR3A, EGFL8, ELAVL1, EMC8, EME1, EMILIN2, EN2, ENPP3, ERBB4, ERC2, ERCC6L, ERF, ERGIC1, ESAM, ESCO2, ETNPPL, ETV6, EXD3, EXO1, EXOSC3, EYA4, EZH1, EZH2, F11R, FAIM2, FAM114A1, FAM133A, FAM161B, FAM168B, FAM219B, FAM234A, FAM91A1, FBXL12, FBXO10, FBXW4, FCHO2, FCRL1, FDX1, FGF7, FKBP10, FKBP9, FLYWCH2, FMO2, FOXM1, FPGT, FRY, FSD1, FSD1L, FSTL1, FSTL5, FTCD, FTHL17, FUT9, G6PC2, GABBR1, GABBR2, GABPA, GABPB1, GALNT13, GARNL3, GAS2L3, GCG, GCK, GCLC, GCNT1, GDF10, GID4, GINS2, GJB6, GJC1, GK5, GLA, GLRX2, GLUD2, GNG5, GNS, GOLGA6L9, GOLGA8A, GORAB, GORASP2, GPHN, GPR141, GPR22, GPR61, GPX7, GRAMD2B, GRB10, GRHL3, GRIN3A, GRK3, GRK6, GRM1, GRPEL2, GTSE1, GUSB, H1-3, H2AC14, H2AC20, H2AX, H2AZ2, H3C11, H3C2, H3C4, H3C7, H4C12, H4C15, H4C4, H4C6, H4C8, H4C9, HABP4, HAS1, HAS3, HAUS8, HBS1L, HDAC10, HEBP2, HES7, HIRA, HJURP, HLCS, HLF, HMGB2, HMGN4, HMMR, HNRNPH1, HOXA3, HOXA7, HOXB2, HOXB3, HOXB6, HOXC8, HPS1, HPSE2, HRH1, HTN3, HTR2A, HTRA3, HUS1, HYCC1, IBSP, ICMT, IER5, IFI30, IFITM5, IFNA4, IFNGR2, IFT56, IGF2BP3, IGFBP2, IGFBP3, IGFBP5, IGSF1, IL17D, IL1RN, INCENP, IPO11, ITGAM, ITGB3BP, ITSN1, JAG1, JCAD, JHY, KATNB1, KCNB1, KCNE4, KCNG3, KCNJ10, KCNJ11, KCNJ15, KCNN3, KCNQ5, KCTD17, KCTD4, KDELR1, KDELR2, KDM4A, KDM7A, KHDRBS2, KIF11, KIF15, KIF18A, KIF1A, KIF23, KIF2C, KIF3A, KIF3B, KIF4A, KIF6, KIRREL1, KLHDC1, KLHDC3, KLHDC8A, KLHL17, KLHL32, KNDC1, KNL1, KSR2, L2HGDH, LAMC1, LCE1A, LDHD, LGALS3, LHFPL1, LIMK1, LIN9, LIX1, LMAN1, LMF2, LMNB1, LMNB2, LRP3, LRRC15, LRRC20, LRRC27, LSM12, LSM5, LTV1, LUZP2, MADD, MAGEC1, MANF, MAP3K10, MAP3K20, MAP3K7CL, MARCHF4, MARCHF7, MARS2, MCF2, MCF2L2, MCTS1, MDN1, MED26, MELK, MEOX2, METTL2A, MEX3D, MFAP3, MICAL3, MIDEAS, MIGA1, MIGA2, MMAB, MMP11, MMP14, MOB1B, MPHOSPH8, MPV17L, MPZL3, MRO, MRPL22, MRPL32, MSANTD3, MSN, MTFR2, MTMR11, MTMR7, MTR, MXI1, MYB, MYCBP, MYO16, MYO5B, MYOM1, NACC1, NAIF1, NALCN, NALF1, NCAM1, NCAPG, NCAPH, NCBP1, NDUFV1, NEIL1, NEIL3, NEK2, NEMP1, NFASC, NFE2L1, NFIX, NFKBIE, NFX1, NFXL1, NIBAN1, NISCH, NLGN2, NME1, NOM1, NOP58, NOS1AP, NOX1, NOX4, NOXA1, NPNT, NR0B2, NR1H4, NRBP2, NRDE2, NRP1, NRXN1, NSG2, NT5M, NTRK2, NUDT13, NUF2, NUMA1, NUSAP1, NXF1, NXT1, OAZ1, OCIAD2, ODF2, OGFOD3, OGT, OIP5, OPHN1, OPRK1, OR1A1, OR2W1, ORAI1, OSCAR, OSGIN2, OXSR1, PABIR2, PABPC3, PAK3, PALM2AKAP2, PAQR3, PAQR6, PARD6G, PARPBP, PBOV1, PCGF2, PCLAF, PCNX1, PDAP1, PDCD5, PDCD6IP, PDE1A, PDIA4, PDK1, PDLIM3, PDPN, PEX13, PEX16, PFDN6, PGBD2, PGLS, PGM2, PHF19, PHF5A, PHLDA2, PHYHIPL, PIANP, PIAS4, PIBF1, PIGC, PIGW, PIK3IP1, PIK3R3, PIM1, PIMREG, PITRM1, PKMYT1, PKNOX1, PLAGL2, PLAT, PLCB1, PLCH2, PLEK2, PLEKHA1, PLEKHA4, PLEKHA8, PLIN2, PLK1, PLK4, PLOD3, PLSCR1, PLXNB1, PLXND1, POLD3, POLH, POLL, POLR2H, POU6F1, PPA2, PPFIA2, PPHLN1, PPIAL4A, PPIL4, PPM1L, PPP1R11, PPP1R13B, PPP1R15B, PPP2R5D, PRC1, PRDX6, PRKD3, PRKN, PRKRIP1, PRMT6, PROM2, PROSER1, PRPF38B, PRTG, PSMC3IP, PTGFR, PTN, PTPRT, PTX3, PURA, PUSL1, PVR, R3HCC1L, RAB3GAP2, RAB5C, RAB6B, RABGAP1, RALA, RASL10A, RASSF4, RBBP8, RCAN1, RDH10, RELL1, REPS2, REXO2, RGS11, RGS9, RHBDL1, RIMS2, RIT1, RMND5B, RNF122, RNF170, RNF2, RP9, RPE, RPLP1, RPRM, RPS6KA6, RPS6KB1, RRP1B, RSRC2, RTKN2, RTN1, RUNX1T1, SAXO2, SBNO2, SCAPER, SCARF2, SCFD1, SCG3, SCRT2, SDC1, SEC22B, SEC24C, SEC31B, SEC61B, SEH1L, SEMA3G, SENP6, SEPTIN11, SEPTIN9, SERBP1, SERPINH1, SET, SFPQ, SFRP2, SFRP4, SFT2D2, SGIP1, SGK3, SGSM1, SGSM2, SH2B1, SH2D1B, SH3BP5L, SH3GL2, SH3GLB1, SHANK2, SHC2, SHCBP1, SHOX2, SHPK, SIKE1, SIRPA, SKA1, SKA2, SLC16A1, SLC17A4, SLC1A4, SLC25A24, SLC25A26, SLC25A41, SLC26A2, SLC30A6, SLC35F5, SLC41A2, SLC41A3, SLC6A1, SLC6A17, SLITRK5, SMARCE1, SMC4, SMC6, SMURF1, SMYD2, SNAP91, SNIP1, SNRPC, SNRPD1, SNX13, SNX5, SOD2, SOX18, SOX21, SPHKAP, SPOCK2, SPPL2B, SPSB4, SRGAP3, SRP19, SRPX2, SS18, SSR2, SSTR1, STARD10, STEAP3, STK17A, STK40, STOX1, STT3A, STX2, STYX, SURF4, SYAP1, SYCP2L, SYT10, SYT12, SYT15, SZRD1, TAGLN2, TANK, TBC1D13, TBC1D14, TBC1D22A, TBX15, TBX19, TCEA3, TCEAL6, TCF19, TCF3, TCP11L1, TDP1, TDRD1, TDRD10, TEF, TET3, TFDP3, TGIF1, THBS2, THNSL1, THRAP3, TIMELESS, TIMM50, TIPRL, TJP2, TK1, TMED5, TMEM106C, TMEM154, TMEM158, TMEM170B, TMEM184A, TMEM201, TMEM209, TMEM248, TMEM35A, TMEM45A, TMEM70, TMF1, TMUB1, TMX3, TNFAIP8, TNFRSF12A, TOLLIP, TOM1L2, TOMM5, TOP2A, TOX, TP53RK, TPM3, TPM4, TPX2, TRAF7, TRAIP, TRAK1, TRIL, TRIM24, TRIM35, TRIM73, TRMT13, TRMT5, TROAP, TRPM3, TSC2, TSPAN10, TSPOAP1, TTC39B, TTK, TTL, TTYH2, TUB, TUT4, TWIST1, TXNDC17, TYMS, UACA, UBALD2, UBE2C, UBE2D3, UBE2H, UBE2J1, UBQLN1, UBQLNL, UCN, UFD1, UHRF1, UMPS, UNC80, UPP2, URI1, UROS, USB1, USH1C, USH1G, USP20, USP34, USP54, UTP15, VASN, VAV3, VCF1, VEGFA, VHL, VIM, VPS13D, VPS33B, VPS35L, WASHC4, WBP1L, WDHD1, WEE1, WNK2, WNT10B, XIRP1, XRCC2, XRCC5, YBX3, YES1, YOD1, YTHDF2, YTHDF3, ZC3H7B, ZCRB1, ZDHHC5, ZIC1, ZNF117, ZNF140, ZNF208, ZNF28, ZNF319, ZNF320, ZNF367, ZNF43, ZNF468, ZNF480, ZNF492, ZNF557, ZNF578, ZNF592, ZNF593, ZNF609, ZNF626, ZNF71, ZNF714, ZNF790, ZNF792, ZNF813, ZNF821, ZNF843, ZNG1E, ZNG1F, ZNHIT1, ZPR1, ZRANB1
